Paper: PMC5018094
Gene lists read by software from the paper's tables and supplementary files (Rummagene). Names were converted to human gene symbols, whatever the organism studied; row order is not kept.

Column: mmc2.xlsx-candidates-Unnamed_10
Caption: versus normal (SSEA, FDR <0.0001) leaving a total of 99 candidates genes (Figure 1A, **Supplementary Table 1**)  Supplementary Table 1List of genes differentially expressed between Gleason 6 and Gleason 9+ prostate cancer
Genes (72): AK5, ASF1B, AURKA, BIRC5, BUB1, CBX3, CCDC78, CCNB1, CDC20, CDC25C, CDC45, CDCA3, CDCA8, CDT1, CENPF, CEP55, CHTF18, COMP, CST2, CTHRC1, DEPDC1B, DLGAP5, DUS1L, EZH2, GMDS, HAGHL, HID1, HMMR, IQGAP3, ITGBL1, KIF20A, KIFC2, LMNB1, MAD2L2, MELK, MGAT4B, MKI67, MMP11, MYBL2, NCAPG, NCAPH, NDUFAF6, NEK2, NSUN6, NUF2, NUSAP1, OIP5, PBK, PDIA2, PIMREG, POC1A, PTRHD1, PTTG1, RACGAP1, RGS11, RUVBL1, SAP30L, SLC12A7, SLC37A3, TACC3, TGM3, TK1, TOP2A, TRIP13, TROAP, TSPAN1, TTYH3, UBE2T, UHRF1, USP42, ZNF467, ZNF511

Column: mmc3.xlsx-Positively_correlated_genes-Unnamed_1
Caption: TCGA RNA-seq data were selected and uploaded into Oncomine database [21] as custom concepts (**Supplementary Table 2**)  Supplementary Table 2Oncomine analysis: Genes correlated with PCAT14 (S4a) and concepts enriched (S4b)
Genes (426): ACP6, ACSL3, ACSM3, ADCY1, ADPGK, ADRB1, ADSL, AFMID, AGFG2, AGMAT, AGPAT5, ALDH18A1, ALG6, AMACR, AMD1, ANO7, APOF, ARFIP2, ARHGAP6, ARMC6, ARSD, ARSG, ARVCF, ASAH2B, ASB13, ASPHD1, AVEN, B3GAT1, BBS4, BCAM, BEND4, BICD1, BIK, BIVM, BORCS7, BPIFB2, BTF3, BYSL, C16orf46, C1orf116, C2, C9orf152, CABP4, CAMK1, CAMSAP3, CANT1, CARD10, CBLC, CCDC125, CCDC149, CCDC57, CD320, CDC42EP2, CDC42SE2, CDK19, CFAP68, CHN2, CHRD, CNDP2, CNNM3, COG8, COL9A2, COQ8A, COX16, CREB3L4, CRELD1, CRNKL1, CRPPA, CSGALNACT1, CSNK1E, CTBP2, CUX2, CYP39A1, DEAF1, DELE1, DESI1, DHODH, DHX32, DNAJC10, DNMBP, DOCK5, DPAGT1, DPF1, DPP4, DPY19L3, DSC2, DUS1L, DXO, EBF2, EEF1A1, EEF1B2, EEF2, EIF2B4, EIF3D, EIF3I, EIF4EBP1, ELAPOR1, ELMO3, EML6, ENTPD6, ENTREP1, EPCAM, EPHA8, EPHB3, ERGIC1, ESRRA, FA2H, FAM222B, FAM81A, FBP1, FBXL8, FEV, FFAR2, FMO5, FMOD, FNIP2, FOXA3, FRAT2, FRMD4A, FRMPD3, FSAF1, FZD4, FZD8, GABPB1, GAL, GALNT18, GALNT7, GCAT, GCG, GCNT1, GCSH, GDF11, GEMIN4, GFOD2, GGT1, GGTLC1, GJB1, GLYATL1, GMDS, GNAI1, GNB2, GNE, GPHRB, GPRC5D, GRK2, GRPR, GTF3C6, GUCY1A1, GUF1, GUSB, HDAC1, HDHD5, HEXA, HEXB, HGD, HID1, HINT1, HNF1B, HNMT, HOMER2, HPN, HRH3, HSBP1, HSCB, HSP90B1, ICA1, IGBP1, IHH, IL10RB, IMPDH1, IRF2BP1, IVD, KCNJ11, KCNN4, KCNQ1, KDM1A, KDM4B, KIAA0319L, KIAA1549, KIF13B, KIF22, KLHL23, KLK2, KLK3, LDLRAD3, LENG9, LFNG, LNX1, LPAR2, LRP3, LUZP2, LY6G5C, MAML3, MAP2K6, MAP7, MAPKAPK3, MARCKSL1, MAZ, METAP1D, MGST2, MINPP1, MLEC, MLPH, MLYCD, MMADHC, MOGS, MPC2, MPPED1, MRPL17, MRPL42, MRPS16, MTERF4, MTRR, MXD4, MYO1E, MYRIP, NAA60, NBPF8, NECTIN2, NEK3, NEK5, NLE1, NOB1, NPTXR, NPY4R, NUP88, ODC1, OSBPL7, OVGP1, P2RX4, P4HB, PABPC1L2A, PABPC1L2B, PATZ1, PDCD11, PDGFA, PDIA3, PDIA5, PGC, PHB2, PHETA1, PHGR1, PHLDB3, PHOSPHO2, PICK1, PKN1, PLA1A, PLA2G4C, PLCB4, PMM1, PNKP, PODXL2, POLL, POLR2D, POPDC3, POU5F1B, PPIB, PPM1E, PPP1R1B, PPP2R2A, PPP2R2D, PPT2, PREP, PRKX, PRR19, PTPMT1, PTPRN2, PTRHD1, PXDN, PXN, PYGO1, PYROXD2, QDPR, QPCTL, RAB11A, RAB17, RAB3B, RABEP1, RACK1, RANBP10, RAP1GAP, RAP1GAP2, RASD1, RBFA, REPS2, RFPL2, RGS3, RHOBTB3, RIMBP2, RNF157, RPAIN, RPH3AL, RPL10, RPL10A, RPL13A, RPL22L1, RPL23, RPL23A, RPL26, RPL29, RPL3, RPL41, RPL5, RPL6, RPL7A, RPLP0, RPS18, RPS2, RPS23, RPS24, RPS4X, RPS7, RPS8, RPUSD4, SAMD10, SAMM50, SAP30, SAPCD2, SAXO5, SDK1, SEMA6A, SERPINB6, SFXN2, SHLD1, SHLD2, SLC10A4, SLC19A1, SLC22A23, SLC22A3, SLC25A21, SLC25A42, SLC25A45, SLC25A6, SLC27A4, SLC43A1, SLC45A2, SLC7A1, SLIT1, SMCO4, SMDT1, SMOC2, SMOX, SMPD2, SMPDL3B, SOX9, SPDEF, SPECC1L, SRSF8, ST14, STAMBPL1, STEAP4, STK39, STT3A, STYXL1, SWSAP1, SYNJ2BP, SYNJ2BP-COX16, TAF9, TBC1D30, TCEA3, TDRD1, TECPR1, TFEB, THAP4, TIMCC, TLCD3A, TMC5, TMEM161A, TMEM178B, TMEM44, TMTC4, TP53INP1, TPO, TPT1, TRIM11, TRIM27, TRIT1, TRMT5, TRPM8, TRUB2, TSC22D4, TSPAN1, TTC38, TTLL12, UAP1, UCK2, UGT2B4, VIPR1, VPS36, VPS51, VPS54, WNK2, WT1, WWC1, YPEL1, YWHAE, ZBED1, ZDHHC13, ZDHHC16, ZDHHC9, ZNF22, ZNF24, ZNF33B, ZNF350, ZNF385B, ZNF432, ZNF44, ZNF473, ZNF511, ZNF563, ZNF577, ZNF599, ZNF614, ZNF615, ZNF69, ZNF697, ZNF74, ZNF761, ZNF765, ZNF785, ZNF792, ZNF816-ZNF321P, ZNF875, ZSCAN12, ZSCAN16, ZSCAN2
